Source: Rummagene, which extracts columns of genes from supplementary tables. Genes are given as human symbols even where the study used another organism, and not in the table's order.

Genes (263): A2ML1 CNTFR GGH VTN CACNA2D1 NEO1 ALCAM CTBS CST3 CPE SPON1 NXPH1 SOD1 LUM NRXN3 LMAN1 DAG1 VCAN PCDHGC3 PTPRN2 FGG B2M VNN1 CLSTN1 B3GNT2 PEBP1 CAMK2A PGLYRP2 SERPINC1 TECTA NRCAM GSN TTR SEMA7A IL6ST SORCS1 FTH1 PLXNB3 MINPP1 VCAM1 PPIA F2 PROS1 NUCB2 NFASC PTPRF IGFBP2 SOD2 C7 EFEMP1 LCAT PENK FAM234A GC CNTN4 MATN3 CTSD OLFML3 PTPRZ1 FAM20C PDIA3 NRXN1 FUCA1 PGAM1 HEG1 SLITRK3 ADIPOQ CHGA PLOD1 SCG3 PCDH17 VWF DSC1 IL1RAP NCAM1 BST1 CDH5 DDX4 APLP2 YWHAG GRP MMP2 CNTN2 FABP7 SERPINI1 RPS27A JCHAIN F5 GDI2 ENPP2 CPN2 PRNP NPTX1 GOT1 KNG1 EFCAB14 SOD3 CTSA SYNE2 YWHAZ ACHE CDH13 ARSA F9 EPHA4 CSF1R GPLD1 FBLN1 PRKCSH SORT1 DOCK9 CFD NME2 CFI LMAN2 GRN NPTX2 PRKAG2 QSOX1 APOA1 APOB CHL1 FETUB NTM OPCML SERPINF2 PAM ITIH3 COMP SPTBN1 PCSK2 CDH11 PHLDB2 VSTM2A NPC2 AGRN SERPIND1 CADM3 GPR37L1 APOD LDHB CADM1 GNS CBLN1 CHGB TNC A2M CACNA2D2 RBP4 C8G GAPDH PLG BCHE FN1 GPI GLB1 NTRK2 PLGLB1 SEMA6D OMG CTSH CDH4 CAMK2B FGFR2 BPNT2 F10 GLB1L ADGRL3 APOH IGFBP7 ODF2 CALR SPARC COL1A1 YWHAE HSPA8 FGA TFR2 CNTN3 ATP6AP2 PLXNB2 TIMP2 C5 NID2 CLSTN3 NEGR1 ANPEP MAN2B2 MCFD2 CDH6 DKK3 TXN APOC3 BCAN AGT IGFALS ALDOC NPTXR ENO2 ATRN SEZ6L CYTL1 MPZL1 BTD OLFML2A CNTN1 CD109 TYRO3 COL5A1 HRG SCG2 CP ALB NID1 ACTA1 CDH2 LRP1 CTSB NUTF2 COCH BIRC6 FAM3C NLGN4X C4A ENPP6 COL1A2 MCAM MARCKS ENO1 AMBP FGFR1 TF PLXDC2 GSTM2 BTNL2 CACHD1 LCP1 APOA4 FGB ADAM9 NCAN PTGDS SEZ6 DNASE2 OGN GOLM1 SCG5 GPX3 PTPRS COLEC12 FSTL1 APP ICOSLG PEPD THY1 RELN C3 LAMP2 ITIH2 FOXN2 PTPRG CADM2 TPI1
Column: 41598_2021_84274_MOESM3_ESM.xlsx-CSF_GG_x_GG-Supplementary_Table_S2_Core_proteomes_of_CSF_and_PL

Genes (231): VIM GPLD1 PEPD NICOL1 HEG1 GM2A CZIB PSMD1 PTPA PYGB PSMA3 LRP1 HSPA5 FAM3C PRDX1 TTR PAM SLC25A6 ITIH3 YWHAG FGA CADM1 TPI1 GPR37L1 RPL15 CCT7 PVALB ENPP6 LAMP1 PSMB2 PTPRG TYRO3 ACTN1 CADM2 NELL2 PENK HSPE1 NUTF2 CPPED1 SERPINF1 TPM3 BCAT1 AP2A2 PSMA4 CDH2 A2M PSMA6 GOT1 EEF1A1 CTSB SEZ6L GAPDH CALB1 LSAMP IDH1 ESD MINPP1 FN1 HNRNPA2B1 PTPRZ1 AMBP OPCML AGT BLMH GKN1 NRCAM HSP90AA1 ACTA1 PIGS TCN2 AHSG CA2 PPIA SET GC ACO2 SPTBN1 BST1 HEPH COL3A1 SLC25A3 CLTC MDH2 OMG CALR3 CKB BTD MCAM HSPA9 ALCAM RCN1 HBB PGM1 GPX3 PDIA3 H1-0 GSN ACAT1 NACA FSTL1 NID1 PRDX6 PGLYRP2 ANXA2 BPNT2 APLP2 HSPD1 ALB ENO2 TF THY1 C3 CDH13 JUP HSPH1 PCSK2 DKK3 DNASE2B GLUD1 APOA1 GLO1 PLXDC2 SERPINC1 CAMK2A EEF1A2 MDH1 CNDP2 BCAN SEZ6 NEO1 GAP43 YWHAQ NPEPPS PSMB3 ARMH4 APOC3 CPS1 CD109 HRG CAT CLSTN1 EXTL2 ALDH2 CACNA2D2 NPTXR ATP1A1 HP ACAA2 CDH6 NPTX2 VTN ALDH9A1 CST3 HSPA4L CPQ APOA4 EEF2 NCAM1 ALAD CNTN1 SOD3 HSP90B1 LDHA YWHAB CPE PGD CHGB AHCY FASN HSPA8 SST APOB PTGDS SPARC C5 ENO1 APP SCG3 HSP90AB1 ACADL RELN YWHAZ C4A FTH1 LDHB CTSD ARSA CACNA2D1 PSMA2 GOT2 GLUL SELENOP NEGR1 NTM CNTFR GLB1 PGAM1 AARS1 A2ML1 ASS1 TUBB4B KNG1 ADIPOQ SOD2 YWHAE PRNP SERPIND1 ITIH2 PEBP1 NEFM YWHAH PTPRN2 MCFD2 CHGA VNN1 PKM LUM TUBB1 QSOX1 SLC3A2 PSMA7 TFRC SERPINI1 CLU BASP1 MPZL1 CCT4 SCG2 LY86 SERPINF2 CTBS
Column: 41598_2021_84274_MOESM3_ESM.xlsx-CSF_MU_x_MU-Supplementary_Table_S2_Core_proteomes_of_CSF_and_PL

Genes (222): PSMB2 CDH6 PRNP POMGNT1 CDH7 CTBS DDAH1 SERPINI1 PDXK GC FAM3C HBB APOD C1QC OPCML TUBB4B GLUD1 GPX3 GPR37L1 PEBP1 EFCAB14 BST1 PEPD P4HB PRDX6 GPLD1 RTN4RL1 HSPD1 DPP6 NUTF2 LDHA TMSB4X SCG2 PRDX1 YWHAQ PSMA4 CALR3 PSMA6 NCAM1 ENO2 FGFR1 UCHL1 SOD1 CTSB GLO1 GDA PTPRZ1 FRRS1L HSPA8 LSAMP BCAT1 SCG3 COL15A1 VNN1 SH3BGRL CNTFR CACNA2D2 MDH1 ACAT1 NPTXR TPI1 CHGB SERPINA4 CD109 HRG HP CDH13 CALM2 SEZ6L CTSH NPEPPS PPIA YWHAE PTPRN2 ALDH2 SOD2 LRP1 SEZ6 C4A NEO1 CACNA2D1 SERPINF1 CKB SOD3 EEF2 LAMP2 EXTL2 NEGR1 GSN CDH2 DKK3 NRXN3 APP PLXDC2 HEXB THY1 ATP1A1 XPNPEP2 YWHAB CTSD ENPP6 FN1 PSMA7 LUM PTPRS PENK RAB1A CA2 AHSG BHMT PGD NELL2 FABP4 BTD SST SKP1 BASP1 ALB IDH1 FGA CHGA MINPP1 PTMA ENPP2 YWHAH MTAP PCSK2 UCHL3 PVALB FGB LDHB CLEC3B ALCAM SERPINF2 PYGB PKM PAM RBP4 EEF1A1 ITIH2 AP2A2 FABP7 TALDO1 GLB1 APOA4 MCFD2 ITIH3 CNTN2 CLU SELENOP CADM1 PIGS MPST BCAN HEPH APLP2 FETUB CTSA ME1 TTR BLMH C3 VTN PTGDS CALU UBB SERPINC1 NPC2 NTM KAZALD1 ACO2 DSP CPE HSPA5 CNTN1 FTH1 CADM2 FSTL1 APOA1 AMBP SERPIND1 NRCAM PGAM1 PTPRG CLSTN1 PSMA3 NICOL1 SCPEP1 NID1 ENO1 CDH4 TF RELN PGM1 FUCA1 SPARC ASS1 QSOX1 GDI2 AGT GOT1 TFRC ADIPOQ NRXN1 AHCY DPYSL2 HSPA4L CNDP2 APOB CPS1 PSME4 A2M GAPDH YWHAZ GPI NPTX2 KNG1 OMG YWHAG HSP90AA1 CAMK2G NME2
Column: 41598_2021_84274_MOESM3_ESM.xlsx-CSF_NH_x_MU-Supplementary_Table_S2_Core_proteomes_of_CSF_and_PL

Genes (103): CA2 PROC TPI1 CST3 C6 PROS1 TTR GPLD1 CSF1R GAPDH ODF2 CFI CLEC3B TFR2 AMBP AGT MST1 ENPP2 CPN2 SERPIND1 PTGDS GPX3 LCAT C1S C5 SERPINF1 FETUB SERPINC1 HGFAC F2 HABP2 BST1 F5 PHLDB2 GPI SERPINA10 HRG PLG PGLYRP2 ATRN A2ML1 TF JCHAIN C8B C8A HEG1 VNN1 ACTA1 APOH GC LUM C3 VCAM1 F10 KNG1 FGA CTSB RBP4 LCP1 IGFALS CFD DOCK9 ADIPOQ B2M ITIH3 C8G CP FBLN1 APOB FN1 MB A2M PLXNB2 COL11A2 HSPA8 APOC3 S100B AMH BIRC6 ITIH2 CPB2 APOA4 ALB LDHB CKM C4A TECTA C7 SOD3 ANPEP GSN C1QA IL1RAP F9 SERPINF2 COMP NCAM1 VTN IL6ST C1R PLGLB1 GOT1 APOA1
Column: 41598_2021_84274_MOESM3_ESM.xlsx-PL_GG_x_GG-Supplementary_Table_S2_Core_proteomes_of_CSF_and_PL

Genes (191): BLMH PGM1 HP LRRC15 APOA4 ARPC4 LDHB CCT5 ARHGDIA C9 HSPA4 USP5 C1QC COL3A1 ENO1 XPNPEP2 IDH1 CFL2 CTSD HNRNPH2 SERPINF2 PAFAH1B2 CMBL BST1 PFKL BCHE CDH1 NSFL1C FGA GATD3 HRG ATP6V1A AP2A2 ANK1 ACO1 PSMA6 CDH5 GPLD1 HSP90AA1 YWHAZ APOA1 CPN1 PSMB2 HAGH MCFD2 MINPP1 MDH1 PSMA2 PLA2G4C NUTF2 ELOC GPI PPIA QSOX1 YWHAB PGLYRP2 PLXDC2 AHCY FTH1 PEBP1 CLIC2 GLO1 PTPA TF ITIH2 RHOA SPTBN1 TPI1 PIGR TUBB1 F10 YWHAH VCAM1 SOD3 GKN1 GDI2 CREG1 CNDP2 ATP5PD FASN APOD TALDO1 ACTN1 HSPH1 CLU AMBP GPX3 REV3L PRDX1 CDH17 PSMB3 SET KNG1 FN1 NACA EEF2 SERPINC1 CLTC NID1 GSN PVALB CBR1 SLC3A2 SELENOP LDHA TFRC A2M CP GAPDH ACLY CA2 SERPIND1 UCHL3 GC AKR1B1 RAB7A TKT YWHAQ RAN HNRNPA2B1 PDIA3 EEF1A1 A2ML1 DSTN PPP1R7 CHGB HNRNPA3 MB AGT MEP1A YWHAG OASL XPO7 ADA UBE2L3 CETP HEPH C5 NCAM1 PGAM1 JCHAIN APOH EEF1A2 PKM C3 PTGDS VNN1 HSPA4L AHSG TCN2 ACP1 PLG TGFBI YWHAE KPNB1 LCAT HBB HMBS VTN RAP1A EPB41 GOT1 APOB BLVRA UBA7 APOC3 OGN ALAD HSPA8 F9 ITIH3 ALDH9A1 BLVRB SERPINF1 C4A CPB2 F13A1 ALB FABP4 CKB LUM F2 TTR PRDX6 ADIPOQ TUBB4B AGO2 WBP4 PSMA7 SPARC PSMA3
Column: 41598_2021_84274_MOESM3_ESM.xlsx-PL_MU_x_MU-Supplementary_Table_S2_Core_proteomes_of_CSF_and_PL

Genes (105): LCAT GOT1 AP2A2 FETUB HBB PLXDC2 CETP FABP4 TUBB4B ITIH2 CLU ADIPOQ PLG CP KNG1 YWHAG MDH1 MINPP1 F10 YWHAE BTD CA2 AHSG SOD1 CLEC3B SOD2 A2M HSPA1A APOH HSPA8 F2 VTN PROS1 CDH1 SERPINA4 MCFD2 SERPINC1 LUM PEBP1 C4A ALAD ENPP2 GDI2 TTR TUBB1 C9 HSP90AA1 FN1 PSMB2 PKM APOD AMBP SOD3 GAPDH UBB C1QC GPI GPLD1 SERPINF1 NCAM1 APOB LDHA RBP4 PTGDS VNN1 SELENOP TF C5 IDH1 CACNA2D1 TMSB4X F9 EEF1A1 YWHAZ APOA1 GSN TPI1 SERPIND1 MB AGT BST1 APOA4 GC ITIH3 PGAM1 ENO1 PSMA7 DSTN TGFBI C3 YWHAQ CPN1 RAB1A PROC ALB GPX3 LDHB CALM2 PRDX1 HRG TFRC SERPINF2 COMP NME2 PSME4
Column: 41598_2021_84274_MOESM3_ESM.xlsx-PL_NH_x_MU-Supplementary_Table_S2_Core_proteomes_of_CSF_and_PL

Genes (376): PPT1 PKM PLXNB3 CACNA2D1 ROBO1 PGAM1 VIM APOC3 HGFAC CAMK2B MDH2 TNC PRDX1 MCFD2 PCDHGC3 COL12A1 TGFBI ENO3 FBLN1 AMBP TF NPTXR OLFML3 SPOCK2 SCG5 CALR MPZL1 CA2 ITIH3 ADA NLGN4X CNTN4 FABP7 APOA4 NME2 NPTX2 NCAN PAM MAN2B2 TNR MLEC CPS1 LDHB ARHGDIA MASP2 SCG3 SEZ6 YWHAZ EPHA4 NID1 IL1RAP PCDH1 PENK CSF1R APOH GOLM1 FETUB NRCAM HRG TTC38 VCAM1 GPR37L1 BPNT2 PCSK2 S100B TECTA IGFBP2 ENPP2 BTNL2 PTPRF MAN1B1 FAM20C PTPRZ1 CFI A2ML1 VWF NPTX1 OLFML2A GPLD1 SEZ6L RARRES2 LCAT ALCAM PRNP CLEC3B PTPRS RBP4 MBL2 PLXNB2 COMP CNTN1 DPP6 ISLR GRN AHSG COL5A1 NRP1 NUTF2 CP FGG HSPA8 BIRC6 PLG CTSS C8B PLXNA4 GAS6 C1R ADAM9 OPCML GSTA2 PTPRG CYTL1 IL6ST MINPP1 CHRDL1 NEO1 ENPP6 MB ALB SLITRK3 CADM2 YWHAE SCPEP1 FTH1 PTPRN2 EFEMP1 GDI2 ACTG1 HSPA1A APP LCP1 OMG CHGA COCH CNTN3 CLSTN1 C5 NRXN1 TTR LAMP2 GNS FGB CCDC88A FAM3C TFR2 ATRN FAM234A POMGNT1 COLEC12 GLB1 GPC1 MST1 NEGR1 CTSD GPX3 YWHAG VTN HEG1 BST1 C1QA BTD UGP2 COL1A2 COL1A1 CACNA2D2 HSP90AA1 C8A GALNT2 NUCB2 CADM3 RPS27A CACNA2D3 APLP2 VSTM2A CTBS CNTN2 B3GNT2 TGFBR3 ADIPOQ RGMA BOC CLSTN3 PROS1 RELN CA10 PROZ MMP2 MANEA COL11A2 PDIA3 CKM FGFR1 GLB1L HAPLN4 CPB2 APOA1 MATN3 NUDT9 GC TPI1 PPIA SERPINF1 AMY1A LRP1 ANPEP ACHE VSTM2B SEMA7A PNOC PLGLB1 C3 PTGDS APOB TXN SPTBN1 PCDH17 CHL1 MDGA2 GSN AMH CPE GGH FGFR2 NELL2 LMAN1 PEBP1 TMSB4X C8G NID2 PPIC F5 CTSB GAPDH CDH6 ARHGDIB PEPD VNN1 CST3 MYOC BCAN SOD1 HTRA1 ACTA1 C6 IGF2 SERPINF2 BASP1 PGLYRP2 CTSA NXPH1 ITIH2 SCG2 CNTFR OLFM1 F2 METRNL ASPH C1QTNF5 NTM CBLN1 ASAH1 THY1 JCHAIN SIRPA NTRK2 FSTL1 CDH5 MCAM NCAM1 MARCKS PIGR IGFBP7 MMRN2 DOCK9 CPN2 ENO1 CRTAC1 CD109 A2M C7 EXTL2 LDHA VEGFD NRXN3 FGA CAMK2A GSTM2 SEMA6D ARSA SOD3 TIMP2 AGRN PDGFRB NFASC ODF2 SERPINI1 DNASE2 CTSH LUM ALDOC CDH11 FN1 C1S CKB GOT1 F9 MIB1 CAT VCAN GSTA1 B2M F10 LAMC1 PHLDB2 SORT1 CPN1 CDH4 ENO2 DSC1 NPC2 RDX NCAM2 GAP43 PLOD1 LMAN2 SERPIND1 PLXDC2 NPEPPS PROC MAN1A1 FUCA1 AGA SPARC SYNE2 DKK3 CDH13 SPON1 IGFALS GALNT1 MDH1 HABP2 ATP6AP2 CDH2 GPI KNG1 SERPINA10 CACHD1 PRKCSH GRP SERPINC1 ADGRL3 HSPG2 BCHE EFCAB14 HBB CD99L2 FOXN2 OGN ICOSLG MAN2A2 DDX4 CFD FSTL5 QSOX1 HEPH PRKAG2 SORCS1 TYRO3 CADM1 DAG1 SOD2 CHGB AGT C4A GLO1
Column: 41598_2021_84274_MOESM5_ESM.xlsx-GG-Supplementary_Table_S4_Differentially_represented_proteins_in_CSF_vs_plasma

Genes (582): MYH15 SERPINF1 SERPIND1 HSPA4 PRDX1 CTSA XPNPEP1 CD109 APLP2 NRCAM ERP29 CACNA2D3 ACTA1 VWF MTOR YWHAQ ANXA2 CDH7 SOD3 TYRO3 CDH1 SLC3A2 C7 ENO1 TXNRD3 BST1 SPARC MBP FABP4 NRXN1 TTR TMSB4Y BCAT1 TUBB HSD17B4 RAB3A GPLD1 SH3BGRL NFASC PSMB3 EPB41L3 PSMB2 HBB BSG PEBP1 YWHAG ADA CCT5 IDH1 TUBA8 SOD2 ANP32B RPL6 UBE2L3 PACSIN1 ACTN4 HSPB1 PSMA5 PPM1A CTSD COL3A1 AHSG PDXK PTPRZ1 CCT4 AMY1B NPTX2 AHCY OMG PPIA SCG2 HNRNPH2 WBP4 GOT1 AKR7A2 LSM3 FDPS FBLN1 SET BCAN APOB HSPE1 FABP1 SLC24A1 PPA1 RAP1B ITIH4 PTPRN2 GLB1 NUTF2 RDX ADH5 A2ML1 RAB7A AP2A2 ATP2A2 TXNDC17 ECH1 BLVRA DSP HSP90AA1 SLC1A2 ASPA DDAH1 SERPINI1 ADIPOQ UROD PSMA6 PSMF1 GLUD1 CA3 FKBP4 PTGDS PPP3CA MAP4 HINT1 TUBB6 HMBS RPSA THOP1 ARHGDIA ST13 F9 MRPS16 PROZ HEPH PPP2CA MEP1A NME1 HDHD2 ACP2 RPL26L1 CDH5 CACNA2D2 FSCN1 CHL1 CKB SRSF1 REV3L CHGB GCLM PNOC ADGRL3 CLIC2 LCN10 CCT6A ACTN1 CTSB DNAJA2 CREG1 TUBB1 SST ITIH2 HDAC3 FGFR1 TBCA CA2 PSMA2 RPS3 CAMK2A SEZ6 C1S TNC TPI1 LMAN2 CDH4 RAN FTH1 GLUL GPX3 C4A RTN4 LCAT TF DPYSL3 MINDY3 AGT CBR1 SNCG PLXDC2 FBXO2 KPNB1 SMS GANC FABP5 ATP5F1B MAN2B2 PTPRS BTD OLA1 PLG GSTA1 HSPA8 JCHAIN RPS15A BHMT BPNT2 ALDH2 HDGFL2 RBP4 PSMA4 HSP90B1 PGM1 NID2 RTN4RL1 CPS1 SCG5 PDHB EZR CSF1R PSMA1 NRK PPP1R7 PLXNB2 BASP1 NICOL1 PSMA7 EFEMP1 HP RAB11B C9 ATP1A1 LDHB RCN1 EXTL2 ATP6V1A APOC3 ACADS UCHL3 AKR1B1 TGFBI GRHPR TWF1 ACP1 PYGB UCHL1 C1QB AGO2 GDA YWHAZ HSP90AB1 HGFAC ACBD7 OPCML PIGS CMBL GSTO1 LRP1 ANXA6 TUBA1A NPTXR VCP ANXA5 C1QBP USP5 CMPK1 GATD3 HAGH CSDE1 PTS NLGN1 F13A1 CFL2 GOLM1 SSB FGG ADK FKBP1A SEMA7A CFH COMP CARD9 YWHAB LDHA GLRX3 PPID HNRNPH3 HRG YWHAE XPO7 EEF1B2 ACAT1 S100B NUDT2 SCG3 RPL37A VPS35 DKK3 MINPP1 EEF1A1 LAMP2 HDAC8 MAT2B ENOPH1 ACLY ACADL HNRNPA2B1 NEGR1 CPN1 ATP5PD ALB CFI CBS DPYSL2 CCT8 UBE2N RAP1A APP GNAI1 GAA LY86 BLVRB APOH AARS1 TCN2 EIF4A2 RGN MB ARMH4 NAP1L1 NID1 PGLYRP2 SLC25A3 PSMB5 F2 PRDX6 CAMK2D C3 MCFD2 F10 CLTC NCAM2 A2M GAPDH AMBP PKM VTN CALR3 PVALB HSPA9 C1QC IGFALS NEFM SACK1C SERPINF2 ALDH1A1 MTAP PFKL IVD DNASE2B CNTN2 PDIA3 PSMA3 ENO2 TFRC OGN SKP1 RPS27A FAM3C JUP CAPZA1 FABP7 CETP KCNJ10 PCBD1 LCP1 ARPC4 SCRN3 S100A9 NPEPPS KNG1 RELN SEZ6L CALB2 PDHA1 FGA IDH2 HSPD1 MPI QDPR LRRC15 ACAT2 MDH2 CCT3 EPHA4 CACNA2D1 TPM3 SH3BGRL3 GPI ENPP2 EPB41 NECTIN1 ISYNA1 LSAMP PENK QSOX1 NAMPT PGD ARPP19 ACO1 NEO1 TKT HNRNPAB YWHAH UBA7 CHGA CLU ASS1 HSPA4L VAMP2 HPS5 THY1 PGM2 MAP1B IDH3A ENPP6 PAFAH1B2 PFKP GOT2 CDH13 CNDP2 CTSH TPT1 TNR TCP1 PTPA FRRS1L GDI2 CDH17 AOAH PTGES3 BLMH TALDO1 GPR37L1 CPB2 SLC25A6 RTN1 NTM ARHGDIB GLOD4 XPNPEP2 CPPED1 GPX1 LANCL1 AK2 MCAM CSTB AMPH GSN CPE GLO1 MPZL1 PA2G4 CACHD1 GC PCP4 VAT1L GNS ADSS1 CNTN1 GCLC ALCAM PSMD1 MIA3 CALB1 IGLL1 CADM1 HSPH1 VCAN SLC12A5 WDR1 DLST PTPRG PREP BCHE SERPINC1 NHLRC2 ATP12A PCMT1 NRXN3 DNAJA4 FN1 PCSK2 FASN PGAM1 CLEC3B CST3 SERPINB1 CNP PPP1CC ALDOC CNTFR GNB1 PRNP MIF ANK1 H1-0 NSFL1C ACO2 SCRN1 NDRG1 ATP1B1 POMGNT1 C5 PCSK1 NACA CTBS ARF5 CPQ ACAA2 FSTL1 PAM COLEC12 ITM2A DSTN NELL1 CP CCT7 PSAT1 NTRK3 ITIH3 CDH2 CDH6 ALAD LGALS1 PLA2G4C ALDH9A1 ELOC EML1 APOD AK1 HEBP2 CLIC4 RHOA RBBP4 RPL15 PIGR LUM PROS1 PRDX3 C6 ME1 MDH1 CZIB OASL SELENOP HSPA5 CLSTN1 FGB APOA4 HYAL1 GKN1 ARSA LAMP1 HEG1 SPTAN1 GM2A GAP43 CADM2 PSMB1 RPLP0 CAT TUBB4B EEF2 DYDC1 HNRNPA3 EEF1A2 SGTA NPM1 PARK7 DNPEP NPEPL1 ATP5F1A NCAM1 C8A COCH VCAM1 PEPD VIM ESD SPTBN1 ARF1
Column: 41598_2021_84274_MOESM5_ESM.xlsx-MU-Supplementary_Table_S4_Differentially_represented_proteins_in_CSF_vs_plasma

Genes (408): C1S EFEMP1 GC CADM2 HBB CDH4 SLITRK5 AGRN CACNA2D1 CDH13 CNTFR MSRA MDH2 MIA3 ME1 OGN SCG3 NRN1 CDH1 DPYSL2 APLP2 PSMA7 GDI2 GSTA2 SERPIND1 GPX1 FSTL5 BPNT2 F13A1 KNG1 NPTX1 SCRN1 LRRN1 DSC2 MMP17 FGB GGACT MTAP CDH7 BCAT1 HEXB CFL2 RAB1A ESD ALAD CALR3 PRDX6 ENO2 TALDO1 EXTL2 BASP1 OGDH EPHA4 BST1 C1QTNF3 SLC1A2 YWHAG CCT7 PSMA5 YWHAE SEZ6 CDH10 IGFALS EEF1A1 SELENOP GOT2 CEP70 CA10 PAFAH1B2 C1QC RBP4 F2 TF CKMT2 PEPD VTN SCPEP1 PCDH1 FH PAICS TUBB1 MANBA FSTL4 PRDX1 TTR ACO2 APOA4 S100B UBB KAZALD1 NTNG1 HSP90AB1 RGMA RPS3 NELL2 NPEPPS ISLR2 VAMP2 LCAT FGG UCHL1 CXADR C8B PRNP PEBP1 NTM C5 CTSA DKK3 NPC2 PREP PSMA3 AKR1B1 CACNA2D3 LCP1 PAM SERPINA10 HSP90B1 ABAT FGFR1 CALM2 CP PSMA2 LRBA TUBB4B CTBS GLUD1 DDAH1 SOD2 CAMK2A YWHAH MAPT PSMB1 TPI1 SOD3 ACTR1A TMSB4X APOC3 CCT2 CKB AK1 C1QBP PCSK2 OPCML PTPRG C8A CRP SERPINC1 FUCA1 HGFAC NECTIN1 MCFD2 CNTN4 PTGDS SERPINF2 FABP5 FSTL1 PLXNB1 CRH ATP1A1 RGN CFI FETUB IGFBP7 PSMA6 ENO1 MB ALDH2 ACAA2 GPI LRRC15 LDHB TRNAU1AP A2M CETP HMBS ENPP2 ARHGDIB NPTXR SERPINF1 FTH1 CALU YWHAZ LSAMP NPEPL1 MMP2 PLOD1 ASS1 SOD1 QSOX1 IDH1 LAMC1 C4A BCAN BTD DPP6 TNC RAN CTSB SERPINI1 WDR1 GLB1 CD109 EEF2 PTPRN2 CNTN3 MDH1 CACHD1 DAG1 YWHAB ALCAM CDH2 TCP1 APOH CNDP2 TCN2 PSMA4 SERPINA4 PLXDC2 DSG2 ACAT1 C9 PSME4 PSMB2 GPX3 CPE CDH6 ENPP6 HSP90AA1 F10 FGA CHL1 CTSH CSTB CPPED1 COL15A1 ADGRL3 CLSTN1 SH3BGRL3 AHCY CRTAC1 RNPEP CPQ HRG ADIPOQ GLO1 APOB P4HB CA2 BCHE GPNMB CST3 TFRC SH3BGRL NRXN3 COCH COX5A NTRK3 TUBB2A AGT METRNL RELN COMP SKP1 DCC FABP4 CHGA PLXNB2 ARHGDIA SST ALB GPLD1 PIGS PSMB4 EFCAB14 NLGN1 HSPA8 PROS1 FSCN1 HAGH CHGB PROC PYGB MINPP1 DBI NRXN1 SPON1 SEMA7A COL1A1 PIGR NCAM1 CAMK2G NPTX2 GLOD4 PROZ LRRC4C VIM FN1 DSTN TGFBI FAM3C GAPDH MAN1A1 ITIH3 PPIA GSTO1 PTPRS SEMA6D THY1 GPR37L1 SET OMG RTN4RL1 UCHL3 SPARC CPS1 CNTN2 GSN PDIA3 PGAM1 ALDH9A1 HEPH NRCAM DCN CMPK1 NME2 GOT1 PGM1 EFNB2 APOD GAP43 HP BHMT CADM1 CNTN1 FBXO2 MYOC NEGR1 HDHD2 LY86 FAM20C BLMH CPN1 LRP1 HSPD1 RDX VWF GDA NUTF2 MBP CACNA2D2 CSF1R ITIH2 FRRS1L HINT1 VCAM1 CFH PDXK GM2A CLEC3B NICOL1 DSP MPST HNRNPA2B1 PSMA1 NID1 FABP7 NID2 LDHA SEZ6L HSPA1A LUM APP PENK PLG PTPRZ1 JUP TKT NCAM2 APOA1 AHSG NEO1 AP2A2 ATP5F1B PGD ATRN HSPE1 CTSD F9 PTMA HSPA5 ALDH7A1 C3 HSPA4L PVALB RIDA POMGNT1 PSAT1 YWHAQ CLU CHST12 AMBP XPNPEP2 PKM SCG2 LAMP2 FBLN1 NFASC
Column: 41598_2021_84274_MOESM5_ESM.xlsx-NH-Supplementary_Table_S4_Differentially_represented_proteins_in_CSF_vs_plasma

Genes (363): MINPP1 HEPH PPIC FABP7 ADAM9 LDHB SORCS1 VSTM2B BTD EFEMP1 FGFR1 C1QTNF5 APOC3 A2M COL1A2 PTPRF CADM2 TTR SERPINC1 NPEPPS APOA1 NRXN3 NXPH1 GLB1 OGN PVALB CADM1 GALNT2 C6 QSOX1 OLFML2A BST1 MDH2 SERPINA10 F10 GSTA1 GAPDH METRNL COMP MANEA ASAH1 NRCAM GOLM1 CPN2 CNTN1 MARCKS IL1RAP SYNE2 RPS27A DPP6 NPC2 NTM NUCB2 ASPH CLEC3B CDH6 CDH11 CCDC88A IGF2 GPR37L1 PLG FAM3C PLOD1 ANPEP PDIA3 IGFBP2 SCG2 MST1 OLFM1 YWHAE C1S CPB2 GPI AMBP PCDH1 CST3 SIRPA TNC RELN CTBS DDX4 FGA GPLD1 ARHGDIB UGP2 C8B LMAN2 CNTN2 FTH1 NID1 PRKCSH PPT1 IL6ST FBLN1 CALR MPZL1 SCPEP1 CNTFR GSTM2 GOT1 CKB GNS GPC1 GDI2 VNN1 CAMK2A APP ROBO1 NTRK2 LUM CAMK2B TGFBR3 GAP43 F5 F9 FGB EPHA4 COCH C7 SOD1 PCDH17 YWHAZ ITIH2 LCAT ENO2 DKK3 CHL1 C4A TF PTGDS PPIA HSPA1A MLEC FSTL5 MAN1B1 SPARC CDH2 ADA APOA4 DSC1 PTPRN2 NPTXR SERPINF2 AGT CNTN3 MB GRP LCP1 NUTF2 VEGFD HEG1 TNR RGMA LRP1 LMAN1 NCAM1 YWHAG PTPRG PEPD SOD2 MASP2 CTSS APLP2 MAN2A2 COL12A1 ICOSLG BASP1 CSF1R AMH FSTL1 SCG3 MCFD2 HTRA1 MATN3 VCAN APOB BPNT2 NCAM2 IGFBP7 POMGNT1 ADGRL3 VIM CDH4 CAT GALNT1 ATP6AP2 NPTX2 GAS6 SOD3 ENPP2 TGFBI CKM GSTA2 FGG NUDT9 CYTL1 PHLDB2 GGH SPTBN1 FGFR2 VSTM2A SERPINI1 ARSA JCHAIN ADIPOQ GRN FN1 VWF PGAM1 CACHD1 SLITRK3 PROS1 C8G RARRES2 NLGN4X PAM FETUB CLSTN1 BIRC6 PLXNA4 CNTN4 PLXNB2 APOD MAN2B2 CPE ALCAM AGA SEMA7A HAPLN4 CDH5 SEMA6D BOC RBP4 CTSH HSPG2 GPX3 GLO1 SPOCK2 FAM20C BTNL2 ALB TFR2 TTC38 TYRO3 S100B NRP1 COL5A1 A2ML1 CD109 ACHE PLGLB1 SEZ6 TPI1 C5 GSN HGFAC PDGFRB PIGR TECTA CFI ALDOC C3 PCDHGC3 CACNA2D2 C8A NEGR1 SCG5 MYOC AGRN CD99L2 NRXN1 KNG1 NEO1 ENPP6 NID2 EXTL2 CTSD LDHA C1R CTSA PCSK2 OLFML3 CHRDL1 ITIH3 OPCML NPTX1 BCHE APOH CA2 B2M PKM MMP2 ENO1 PRNP CLSTN3 CFD C1QA TXN PTPRS VTN TIMP2 SPON1 GLB1L ISLR CBLN1 VCAM1 SERPIND1 HRG PNOC COLEC12 CHGA NME2 CACNA2D3 SEZ6L NFASC ARHGDIA DNASE2 PROZ THY1 EFCAB14 FAM234A DAG1 F2 FUCA1 FOXN2 BCAN PGLYRP2 LAMP2 HSP90AA1 MCAM GC B3GNT2 COL11A2 IGFALS ATRN PLXNB3 PTPRZ1 MDGA2 HABP2 SORT1 CADM3 COL1A1 PLXDC2 HSPA8 PENK PRDX1 DOCK9 PRKAG2 CHGB SERPINF1 MMRN2 OMG CACNA2D1 CDH13 PROC CA10 CRTAC1 NCAN ODF2 PEBP1 CTSB ACTA1 CP
Column: 41598_2021_84274_MOESM2_ESM.xlsx-GG_x_GG-Unnamed_31

Paper: PMC7935914 (part 1 of 2)
